Source: Rummagene, which extracts columns of genes from supplementary tables. Genes are given as human symbols even where the study used another organism, and not in the table's order.

Genes (5): CDA, DPYD, DPYS, MTHFR, TYMS
Column: bjc2013262a.nxml--Gene
Caption: using an Agilent Mx3005P RT–PCR instrument (Agilent Technologies, Edinburgh, UK) and are shown in **Table 1**  Polymorphisms genotypedDPYDDPYSTYMSMTHFRCDA

Paper: PMC3694243
